Paper: PMC11676416
Gene lists read by software from the paper's tables and supplementary files (Rummagene). Names were converted to human gene symbols, whatever the organism studied; row order is not kept.

Column: microorganisms-12-02396.nxml-Table_6-Item
Genes (5): IL10, IL18, IL2, IL22, IL4
